Paper: PMC11948025
Gene lists read by software from the paper's tables and supplementary files (Rummagene). Names were converted to human gene symbols, whatever the organism studied; row order is not kept.

Column: ADVS-12-2416484-s001.pdf-108-CFL1
Genes (7): MAT2A, MORC1, ALDOA, HNRNPF, EIF4B, DIRAS2, RPS16

Column: ADVS-12-2416484-s001.pdf-109-Protein_1
Genes (54): RRP1B, SOD2, NNMT, RAB1B, TAPBP, SARS1, PSPH, TACSTD2, S100A2, SAP30BP, MOV10, TGM2, NUP210, UQCRC1, PTGR1, PPWD1, PRDX5, THEM6, NFKB2, SH3GLB2, SLC1A4, PEPD, PMM2, TK1, SBNO1, OGT, GALK1, RABL6, MVP, PSMD1, NDUFS1, IKBIP, MRC2, SEPTIN9, ENDOG, TSPO, MRPS9, STOM, MRPS5, SASH1, IMPDH2, PLRG1, SDHA, PPP4R3A, UBA2, MRPL3, PYGB, SLC25A24, PHGDH, UQCRC2, DAP3, PFN1, HINT1, TOMM5

Column: ADVS-12-2416484-s001.pdf-110-LRPPRC
Genes (57): SEL1L, UTP11, PPP1CC, SUPT5H, RPA1, UBR7, SVIL, LOC102724594, NIFK, RIOX1, TIMM50, SURF6, LAMC1, UTP14A, TTLL12, PRDX6, NAGK, PKP3, TAP2, LONP1, F3, THOC3, PSMB6, TOP2A, RELCH, RRM2, VEZF1, STAT6, PGM1, PSMB8, PSME1, MYH9, TBL1XR1, RSL1D1, PARP4, NME1, TFAM, COXFA4, RBM25, RPL37, TXNDC17, TXN, STS, PNKP, PDS5A, YTHDF1, PLOD2, WARS1, RABEPK, ZFR, TM4SF1, PRPF19, TNFRSF10D, NUP88, NELFB, NPEPPS, ZSWIM5

Column: ADVS-12-2416484-s001.pdf-111-SELENOH
Genes (57): MCM7, CPT1A, INIP, DIABLO, DHX8, CTSB, ARFGEF1, APEH, ANXA1, SLC4A2, RPRD1B, RTF1, CAV1, DNAJB2, CCDC97, PSMC5, IQSEC2, CDC27, CMTM4, RBM3, MEAK7, CNP, SUGP2, B2M, ARFGAP3, ATXN2, RSRC2, POGLUT2, MAP7, CARM1, ALKBH5, GUSB, AAR2, CRYAB, PLCB3, PSMB9, CD151, MCM6, CHEK1, CCDC124, CLASP1, ACOX1, GMDS, DPP3, GARS1, CLTA, RNMT, RAD18, GCLC, CALD1, CREB1, LIG1, RBM17, SAP18, CNN2, ASNS, RBCK1

Column: ADVS-12-2416484-s001.pdf-112-DIAPH1
Genes (57): MT-CO2, POLD1, BDH2, CPD, CLPTM1, LIG3, CHAF1A, AK6, FAM50A, GLOD4, INF2, ERBB2, GNG5, ERAP1, BUD13, HNRNPUL2, EXOC3, BAIAP2, ATP5IF1, GLT8D1, CYFIP2, GPX8, CCNH, ENAH, ATL3, AKR1E2, ACSF2, CORO7, NT5E, CTR9, ECI1, CMBL, CDK7, JPT1, HLA-A, CAPN1, FMNL1, AKR1B1, COTL1, ARHGEF1, CHERP, LUC7L3, CENPB, CTNNBL1, CDC5L, EIF4A3, HSPA5, DIDO1, GNL3, LGALS1, GNS, HIP1, DVL2, ARHGEF2, ASS1, GOT1, ST13

Column: ADVS-12-2416484-s001.pdf-113-DUT
Genes (57): NEK9, MED14, AK4, ANXA6, PAIP1, CLIC4, GSDME, KIF2A, SLC25A11, TMPO, EHD2, CDCP1, FOXK2, CMPK1, ITPR3, FEN1, ANXA7, LRBA, INTS13, GOLGA2, MBD3, HSPA1B, EPHA2, MKI67, SDF4, NPLOC4, L1CAM, EIF5, COIL, SLC25A22, PRKAR2B, HSPB1, CPT2, DHCR24, ISCU, GRWD1, FBLIM1, KPNA2, ERAP2, TRIP13, GNE, FN1, TSLIG1, MFSD1, APOB, MCRIP1, CAST, ACADVL, NCBP3, MCM4, MAP7D1, GNA13, DBN1, KPNB1, MYH10, NUP155, LAMB1

Column: ADVS-12-2416484-s001.pdf-115-gene_id; ADVS-12-2416484-s001.pdf-115-gene_name
Genes (52): CDH2, ABCG1, MAGEA12, ACSS3, SMTNL2, MAGEA6, LRRC4B, CCL5, GAL3ST1, TMEM37, TNFRSF11B, FN1, TMPRSS4, CNTN6, EREG, MAN1A1, RAI2, COL9A2, MMP7, MME, WDR72, SCTR, IGFN1, PCDH7, ALX1, PCDH9, ROBO1, DEFB1, SAA1, ALPK2, OAS1, MAGEB2, MGST1, SERF1A, NLRP1, SAA2, STK31, BCHE, ANPEP, VEGFC, SLCO2B1, CFH, CADPS2, RASSF9, CD74, UGT8, ADTRP, CDKN1A, CA9, CASP1, PPARGC1A, NT5DC2

Column: ADVS-12-2416484-s001.pdf-116-ENSG00000261742
Genes (51): IL1A, DKK1, SLC1A3, PIGR, LCN2, ADAMTS5, FSTL5, GALNT14, SEMA3A, NYNRIN, ANGPTL2, TRIM29, SV2A, DCN, CHAC1, ADGRB3, FER1L6, GPR4, LRFN5, CCL2, PPP1R1A, RAB11FIP4, CXADR, ELF5, PGCKA1, HS3ST1, NALF2, PORCN, KRT7, H2BC8, IFI44L, MUC16, RTN1, CDHR1, KYNU, KLHL14, TM4SF4, H1-2, PRODH, NPFFR2, DAW1, CP, PDZK1, HS6ST2, OASL, FRMD4B, EPHX2, CHRM3, CSRNP3, MEGF6, DPP7

Column: ADVS-12-2416484-s001.pdf-116-LINC00922
Genes (50): DKK1, LRFN5, TRIM29, CSRNP3, KRT7, DPP7, MUC16, CHAC1, PDZK1, RTN1, GPR4, DCN, FER1L6, ADAMTS5, TM4SF4, KLHL14, CHRM3, PIGR, FSTL5, FRMD4B, NYNRIN, MEGF6, H1-2, CDHR1, PGCKA1, CCL2, PORCN, SLC1A3, IFI44L, SV2A, ELF5, OASL, SEMA3A, GALNT14, NPFFR2, DAW1, ADGRB3, CXADR, ANGPTL2, RAB11FIP4, HS6ST2, IL1A, EPHX2, LCN2, CP, NALF2, PRODH, HS3ST1, PPP1R1A, KYNU

Column: ADVS-12-2416484-s001.pdf-117-ENSG00000157388; ADVS-12-2416484-s001.pdf-117-CACNA1D
Genes (48): COL5A2, GBP4, VGLL3, SPANXB1, CD200, C1orf210, DOCK10, SLC7A5, IRAG2, MMP28, S1PR4, PRSS12, ZNF462, PDE10A, CAVIN2, SLC6A13, PCDH1, AGMO, IFITM1, FCGRT, KITLG, TSPAN2, OTOF, CIITA, RFTN1, LRRIQ1, RNF223, DAB2, MAGEA3, PDGFD, PDPN, ADAMTS3, MAP10, EBP, RSAD2, GBP1, IDO1, ADGRL3, EGFL7, KLHL30, SMN1, SAMD5, PLA2G4A, TM4SF18, IFIT1, OAS2, IGFBP1, RAB7B

Column: ADVS-12-2416484-s001.pdf-118-ENSG00000136574
Genes (46): OR2B6, TRIM6, CXCL8, PTPRR, THSD7A, VWA5A, SLC38A4, IFI27, H4C8, TMEM178B, SYT12, PCDHB7, KLF8, MYO5B, IL2RG, GUCY1B1, FXYD2, ZNF521, CYP2W1, LPAR1, TNC, ANK1, CSAG1, CTH, PTPRB, MARVELD1, ELAPOR1, UAP1L1, IL17D, JPH1, H2BC4, CRYM, EPSTI1, CDHR3, NHEJ1, H2BC17, CX3CL1, SERPING1, STUM, MYZAP, TRIB3, PRSS33, BCO1, C11orf86, SLITRK5, HOGA1

Column: ADVS-12-2416484-s001.pdf-118-GATA4
Genes (46): EPSTI1, MYO5B, IL17D, PRSS33, SLC38A4, TRIB3, OR2B6, KLF8, GUCY1B1, PTPRB, LPAR1, CYP2W1, CDHR3, SYT12, SPATA13, JPH1, IL2RG, ELAPOR1, TNC, ANK1, HOGA1, UAP1L1, MARVELD1, THSD7A, STUM, ZNF521, H4C8, CTH, PCDHB7, PTPRR, MYZAP, CXCL8, TMEM178B, H2BC17, VWA5A, BCO1, SLITRK5, FXYD2, SERPING1, C11orf86, TRIM6, CSAG1, CRYM, NHEJ1, IFI27, CX3CL1

Column: ADVS-12-2416484-s001.pdf-119-ENSG00000226887; ADVS-12-2416484-s001.pdf-119-ERVMER34-1
Genes (44): IFI6, CXCL10, MMP1, DEF6, POF1B, COL4A4, TUBA8, ATP6V0A4, TBX6, ATP10A, ANGPT4, XAF1, SPATA18, WFDC2, CD177, SOX18, OPLAH, LAPTM5, PLAC8, IL1RN, NCAN, OR2A1, HMCN1, GPR173, CREG2, AKAP12, TRIQK, F3, AMBP, GCOM1, NFATC4, ADGRE1, NLGN1, LRRN4, GSTA4, SLC16A10, RIPOR3, SLC4A8, DBNDD2, KCTD14, MYB, PNMA2, FBN1, SLITRK1

Column: ADVS-12-2416484-s001.pdf-120-ENSG00000124635; ADVS-12-2416484-s001.pdf-120-HIST1H2BJ
Genes (37): CES3, SOCS3, XKRX, DRC5, SALL2, DOCK2, PCDH18, ZNF334, MYLK, PALM3, LAMA1, AKR1C1, FAM43A, MX2, EDIL3, UGT2B11, TMEM270, IFI44, GLUL, TMEM158, RGPD4, KCNH5, GAS2L2, CHST13, TIMD4, SLC16A7, PCDH17, NEXMIF, QRFPR, FAM167B, NFKBIZ, CYP24A1, SLC24A3, SLC8A1, PDK4, NAV3, TFR2

Column: ADVS-12-2416484-s001.pdf-121-ENSG00000228262; ADVS-12-2416484-s001.pdf-121-LINC01320
Genes (38): CFI, RXFP1, CPAMD8, CILP, ISG15, SGK2, ZNF385D, GCK, EXOC3L4, C2, AIFM3, ATP2B2, GADD45A, INSYN2B, H4C12, KCNMA1, GOLGA8M, SERPIND1, H2AC6, CSF1R, KCNJ16, GUCY1A1, CPT1C, HNF1A, GATA6, C3, CYB5A, SLC9A2, ABCC6, STX11, GDF15, RIMBP3, MARCKS, DHRS2, GUCY1A2, RASGEF1B, NOVA1, TP63

Column: ADVS-12-2416484-s001.pdf-122-ENSG00000243225; ADVS-12-2416484-s001.pdf-122-AC007686_1
Genes (36): SAA4, B3GALT5, AMZ1, TMT1B, IGF2BP1, ALDH1L2, RARRES2, NPNT, RENBP, IFIT2, TEX19, HSD17B14, FYB2, TNFSF10, IZUMO1, HRK, NBPF10, ENTREP1, AIFM2, ALDH3A1, ZNF703, VEGFA, ADAMTS16, ERFE, SBNO2, GPR15, IGFBP2, EGF, OTUD7A, VAX1, ITGAD, GJD3, SLC7A7, S100A14, TMEM221, COL5A3

Column: ADVS-12-2416484-s001.pdf-123-ENSG00000080561
Genes (41): RBM24, CERCAM, TFCP2L1, OPN3, FAM156A, NRCAM, AKR1C3, MPPED2, DMGDH, DENND2A, TINAGL1, SPP1, KANK3, FOLR1, BDH1, CLEC4E, TP53AIP1, WDR25, C4orf36, TMEM132B, PSMB9, MAP6, GLI2, LONRF3, PLXNB3, CD101, ZNF177, FUT1, SLC47A1, PXDN, LRRC7, MEFV, GSTM2, FTSJ1, SERPINA5, DPEP1, ADGRG1, DPYSL3, C13orf46, MAL, GPR78

Column: ADVS-12-2416484-s001.pdf-123-MID2
Genes (42): GPR78, CERCAM, PLXNB3, DMGDH, FTSJ1, CD101, TMEM132B, DPYSL3, ZNF177, OPN3, BDH1, AKR1C3, FOLR1, NRCAM, TFCP2L1, SERPINA5, FAM156A, FUT1, GLI2, PSMB9, MPPED2, LONRF3, ADGRG1, DPEP1, C4orf36, LRRC7, GSTM2, SLC47A1, PXDN, MAL, KANK3, MT-ATP8, WDR25, MAP6, SPP1, C13orf46, MEFV, TP53AIP1, CLEC4E, RBM24, DENND2A, TINAGL1

Column: ADVS-12-2416484-s001.pdf-125-ENSG00000261713; ADVS-12-2416484-s001.pdf-125-SSTR5-AS1
Genes (37): WNT10A, DDIT3, KLKB1, TMEM59L, H2AC8, ISM1, CPNE7, SLC26A4, HAVCR1, ABCA9, HEY1, ITGB7, ABCA13, ANK3, ELOVL3, SUSD2, EMID1, MAPK12, MACROH2A2, PFKFB3, SNCA, AQP6, INSL3, GREB1L, ZNF730, NPPA, HES2, MOSPD1, DDIT4L, SRPX, LYPD6, MAGI2, NUDT19, GOLGA6L10, CEBPD, DNAJC22, PITX2

Column: ADVS-12-2416484-s001.pdf-127-ENSG00000142627
Genes (31): KRT80, ABCA4, SDCBP2, ITGAX, ADORA1, CD24, FRMD4A, SCN3A, DBI, PCDHGA7, ANXA6, LRRIQ3, RPGRIP1, CSDC2, CRACDL, KLK14, SCN4A, KCNJ1, OR1F1, WT1, MR1, SLC6A8, NTN4, GPM6A, KRT15, NOTCH3, PLIN1, ANO4, SLC46A3, ACSM3, MGAT3

Column: ADVS-12-2416484-s001.pdf-127-EPHA2
Genes (33): CSDC2, NTN4, ANO4, ANXA6, ABCA4, SCN4A, KRT80, ADORA1, ITGAX, RPGRIP1, SCN3A, CRYZL2P-SEC16B, SLC6A8, KLK14, CD24, CTAGE8, OR1F1, NOTCH3, CRACDL, PLIN1, SLC46A3, KCNJ1, PCDHGA7, DBI, MR1, ACSM3, LRRIQ3, SDCBP2, KRT15, WT1, FRMD4A, MGAT3, GPM6A

Column: ADVS-12-2416484-s001.pdf-129-ENSG00000261147; ADVS-12-2416484-s001.pdf-129-AC091167_2
Genes (38): LIF, ZMYND10, BEX2, HS3ST3A1, SERPINE1, IDH2, MAP2, CAMK1D, KLC3, RASD1, HPGD, KCNH2, PRKN, TEKT3, TYMP, ATF3, PAQR8, H2BC26, ADAP1, PHF24, ATP5ME, OGDHL, C3orf80, PLPP3, SLC37A2, SH2D3A, DPYSL4, BEST1, CCNA1, DAAM2, COL5A1, PRR22, SEMA7A, CCRL2, MKNK2, C1orf162, GBP2, HLA-DMA

Column: ADVS-12-2416484-s001.pdf-130-ENSG00000233602
Genes (37): EPHA1, AVPI1, PCDHA8, ASNS, MNS1, DENND2B, GARIN5A, ZNF491, TNS4, SMTN, SIRPB1, EVA1C, CCR3, KRT78, KDF1, NREP, FOXP2, SDK1, FBLN2, HSD11B2, H2BC21, FSCN2, MTRF1, OLFML3, ZNF275, SESN2, CAPN3, PRR19, COBL, ZFP37, MSS51, FZD1, CIART, PLBD1, MARCKSL1, NPAS2, CFAP210

Column: ADVS-12-2416484-s001.pdf-130-ERI3-IT1
Genes (38): ZNF726, MNS1, CFAP210, KDF1, PRR19, FBLN2, MARCKSL1, NREP, PLBD1, KRT78, CIART, EVA1C, DENND2B, TNS4, ZFP37, GARIN5A, AVPI1, SDK1, OLFML3, NPAS2, H2BC21, FZD1, PCDHA8, CAPN3, CCR3, ZNF491, FSCN2, EPHA1, MSS51, ASNS, MTRF1, COBL, ZNF275, SIRPB1, HSD11B2, SESN2, SMTN, FOXP2

Column: ADVS-12-2416484-s001.pdf-131-ENSG00000174529; ADVS-12-2416484-s001.pdf-131-TMEM81
Genes (32): AFAP1L2, NANOS3, FOXN1, CGREF1, GPR3, FOLR3, ALDH2, COL8A1, C7orf57, PKDREJ, CCDC187, AHNAK2, GABRE, TSPAN18, PITX3, DYSF, ABCG2, C14orf132, ID2, IDI1, KLRG2, TRIM22, RND3, ZNF805, SLC44A5, LOC102724023, IL10RB, INPP4B, FAM90A1, SRL, PDGFRL, ACSBG1

Column: ADVS-12-2416484-s001.pdf-134-ENSG00000106976
Genes (44): ICAM2, CALHM3, NKPD1, KCNQ4, PGAP4, IGSF6, ZC3H11C, ZNF559-ZNF177, FARP1, KLHL3, EOLA1, SLC26A8, B4GALNT1, LDLRAD4, CLDN23, ACBD7, EMX1, PADI2, PCDHB3, LRRC4, JCAD, BHLHA15, KBTBD8, EDN1, GPR17, ZFHX4, MIOX, HSPA1A, SUSD5, TTC23L, FAR2, ANGPTL8, NUPR1, TGFBI, CALHM2, NDRG2, DNER, SOX10, TMC5, SMIM10L2B, THBS4, SMPDL3B, LGI2, DZIP1

Column: ADVS-12-2416484-s001.pdf-134-DNM1
Genes (43): HSPA1A, CALHM3, CALHM2, ACBD7, SOX10, TTC23L, BHLHA15, ZFHX4, CLDN23, EMX1, SMIM10L2B, LRRC4, KBTBD8, NKPD1, PGAP4, LGI2, IGSF6, NDRG2, JCAD, DZIP1, ICAM2, MIOX, KCNQ4, SMPDL3B, FARP1, DNER, GPR17, SLC26A8, PADI2, ZNF559-ZNF177, EOLA1, ANGPTL8, B4GALNT1, TGFBI, LDLRAD4, PCDHB3, EDN1, THBS4, TMC5, FAR2, NUPR1, KLHL3, SUSD5

Column: ADVS-12-2416484-s001.pdf-135-ENSG00000139725
Genes (35): SCN9A, IL17RE, PPP1R15A, SLC19A3, HEXIM2, IL15RA, GDAP1L1, FCGBP, EVI5L, PTK6, GPS2, SPINT1, ESPN, POPDC2, CYP4X1, FGF2, LONRF2, EHD3, ENO3, ANKRD23, SPC25, LANCL3, RGL1, LOC102724428, PRPH, SLC23A1, NFAM1, ROR1, GPRIN3, NXNL2, NBEAL2, VIPR1, CLPSL2, CLGN, KNDC1

Column: ADVS-12-2416484-s001.pdf-135-RHOF
Genes (34): PRPH, SPC25, GDAP1L1, ROR1, CLPSL2, SPINT1, LANCL3, ANKRD23, NFAM1, PPP1R15A, SLC19A3, PTK6, POPDC2, FCGBP, EHD3, SCN9A, EVI5L, ESPN, GPS2, GPRIN3, ENO3, LONRF2, CLGN, FGF2, VIPR1, CYP4X1, RGL1, NXNL2, HEXIM2, NBEAL2, IL17RE, SLC23A1, IL15RA, KNDC1

Column: ADVS-12-2416484-s001.pdf-138-ENSG00000140465
Genes (39): PHLDB1, VCAN, ZSCAN12, ZNF488, ZSWIM3, LOC124904411, SLC16A4, CHD9NB, RGS2, ASS1, IGFBP4, LY6E, GPRC5A, TOR2A, PLA2G4C, ATRNL1, AJUBA, DCDC2, RAB39B, HEATR9, SKIDA1, DLX1, PALD1, RNF180, HMMR, SPSB3, EDNRA, NKAP, IL20RA, TMEM169, HBQ1, AGAP5, MYO1H, PILRA, CCN2, SMKR1, NR4A3, PLCH1, TMT1A

Column: ADVS-12-2416484-s001.pdf-138-CYP1A1
Genes (37): HMMR, ZNF488, EDNRA, AGAP5, SPSB3, CCN2, VCAN, PHLDB1, NKAP, HBQ1, PLA2G4C, IGFBP4, RAB39B, AJUBA, IL20RA, PILRA, PALD1, RNF180, SMKR1, TOR2A, ATRNL1, MYO1H, DCDC2, ZSCAN12, GPRC5A, LY6E, SLC16A4, DLX1, HEATR9, SKIDA1, ASS1, ZSWIM3, RGS2, TMEM169, TMT1A, PLCH1, NR4A3

Column: ADVS-12-2416484-s001.pdf-139-ENSG00000021826; ADVS-12-2416484-s001.pdf-139-CPS1
Genes (32): MEI1, COL1A1, CLDN20, WNT5A, CHRNG, S1PR5, LMCD1, NOXO1, SH3RF3, YPEL2, BRSK1, IQSEC2, ASIC2, ZNF20, ITGAM, SPAG4, ZNF773, BMP8A, EDA, F8, TIGAR, ST8SIA4, NT5DC4, GALNT16, MISP, ADCY5, CPNE9, SLC9B1, GABRA3, ZDHHC9, ZC4H2, LTB4R

Column: ADVS-12-2416484-s001.pdf-146-ENSG00000163637
Genes (32): PNPLA7, PDIA2, TAGLN3, ALPK3, TINCR, ST6GALNAC6, SEMA3G, SEPTIN4, LY75, C8orf48, PTGER4, LYG2, SDR42E1, PCDH15, GRHL1, FAM124A, C1R, WDR93, CACNA2D2, DMRT1, ADAM32, TRIM55, PTPRN2, HPDL, SERPINB5, SCIN, SLC10A5, NOXRED1, ACOT1, PAIP2B, NRL, CKMT2

Column: ADVS-12-2416484-s001.pdf-146-PRICKLE2
Genes (31): PNPLA7, ST6GALNAC6, SCIN, SEMA3G, TRIM55, NRL, C1R, PDIA2, CACNA2D2, PAIP2B, PTGER4, SERPINB5, C8orf48, WDR93, PCDH15, ACOT1, HPDL, LY75, CKMT2, ALPK3, SLC10A5, DMRT1, ADAM32, NOXRED1, PTPRN2, TAGLN3, TINCR, SDR42E1, GRHL1, LYG2, FAM124A

Column: ADVS-12-2416484-s001.pdf-156-gene_id; ADVS-12-2416484-s001.pdf-156-gene_name
Genes (45): RASGRP3, VASP, IL1B, P2RY6, SERPINB5, DHCR7, RSPH1, TM4SF19, ICAM1, CD69, RCAN2, PDZK1, CSF1, UNC13A, PRODH, TGFB2, ALPP, CD81, VNN2, TSPAN2, GORASP1, MEGF6, ALDH2, CXCL2, SAA2, CCL20, TPM4, HMOX1, NNMT, FILIP1L, ACOT7, PCDHGC4, NPM3, KRT17, SLC17A5, CBS, PSMB6, TNFAIP3, ARHGEF37, VNN1, BIRC3, TNFRSF13C, FNDC4, ANKRD27, MFAP3L

Column: ADVS-12-2416484-s001.pdf-157-ENSG00000172594
Genes (39): HAS3, HSD11B2, SAA1, WDR45B, TUBGCP3, LYRM9, KCNN3, PPFIBP2, MYD88, DGKI, OSMR, IL4I1, PRH1, RTP4, TGFBR3, PTX3, PTHLH, C11orf96, CXCL16, TMEM163, PDAP1, TMEM171, AGPAT5, NPIPA9, GNA12, MYPN, TNFRSF9, SCML2, CD40, TRAPPC5, PCDHGA12, M6PR, FAT3, GPR17, BMF, ZCCHC18, TBC1D3G, HSPE1-MOB4, ATP6V0A4

Column: ADVS-12-2416484-s001.pdf-157-SMPDL3A
Genes (39): TRAPPC5, MYD88, FAT3, C11orf96, TUBGCP3, MYPN, PTX3, PRH1, WDR45B, HSD11B2, NBL1, ATP6V0A4, M6PR, KCNN3, BMF, TNFRSF9, GPR17, GNA12, DGKI, CXCL16, PDAP1, LYRM9, AGPAT5, ZCCHC18, TGFBR3, PPFIBP2, HSPE1-MOB4, RTP4, CD40, OSMR, TMEM163, PTHLH, IL4I1, SAA1, TBC1D3G, HAS3, PCDHGA12, SCML2, TMEM171

Column: ADVS-12-2416484-s001.pdf-158-ENSG00000279762; ADVS-12-2416484-s001.pdf-158-AC005899_8
Genes (35): ADAM11, CC2D2B, CNTNAP1, LCP1, GNPNAT1, SSTR1, TMEM269, UPP2, ALOX5, C1orf54, CPAMD8, ANKRD1, LRG1, ANGPTL4, ELN, HOXD10, FGF1, CXCL8, DRC10, CALML4, EPHA10, ANGPT2, ZNF860, TAS2R10, FNTB, VGF, ZC3H12A, FAM117A, DPY19L2, ENPP1, SCN1B, TAS1R1, PDE6D, HTRA3, MYCL

Column: ADVS-12-2416484-s001.pdf-159-ENSG00000163131
Genes (37): CSF3, ZNF616, HSPB8, LHFPL2, ZNF469, PROK2, VBP1, COL9A2, LRRC41, SLC7A5, AURKA, GNS, SOX9, KITLG, COL3A1, AASS, INSYN2A, PLEKHS1, RAG1, SPATA18, CYP27A1, CKMT2, ZNF593OS, P2RY8, SHISA9, MAN2A2, PLGLB1, SH2D6, MFAP2, RAB6C, CIITA, BLK, ZNF727, TNFAIP6, FYB1, FAM156A, ZNF154

Column: ADVS-12-2416484-s001.pdf-159-CTSS
Genes (36): CYP27A1, CKMT2, ZNF154, FAM156A, SOX9, GNS, AASS, INSYN2A, KITLG, PLEKHS1, MFAP2, P2RY8, SPATA18, RAG1, VBP1, TNFAIP6, COL3A1, MAN2A2, COL9A2, SH2D6, CIITA, ZNF727, LHFPL2, RAB6C, ZNF469, AURKA, CSF3, FYB1, SLC7A5, SHISA9, ZNF616, BLK, PROK2, LRRC41, PLGLB1, HSPB8

Column: ADVS-12-2416484-s001.pdf-160-ENSG00000207588
Genes (32): AMPD3, NNAT, CFAP221, ANGPTL8, IRAK2, C10orf90, FAM156B, XYLT2, C11orf16, ABCG2, GDF15, EGR3, LRATD2, SHH, TNF, EIF3C, DDT, EPS8L3, COL4A4, SLC2A12, NAP1L2, UPK3BL2, XKR4, STRA6, TGFBI, ALOX12, KDM5C, KCNV1, PTGDS, RPS6KA2, KCNB1, MDGA2

Column: ADVS-12-2416484-s001.pdf-160-MIR593
Genes (31): KCNB1, RPS6KA2, XKR4, CFAP221, KCNV1, TGFBI, EPS8L3, C11orf16, LRATD2, EIF3C, AMPD3, TNF, EGR3, IRAK2, FAM156B, ANGPTL8, GDF15, NAP1L2, ALOX12, COL4A4, DDT, SLC2A12, KDM5C, C10orf90, NNAT, PTGDS, XYLT2, STRA6, ABCG2, SHH, MDGA2

Column: ADVS-12-2416484-s001.pdf-161-SOWAHA
Genes (31): PRKG1, STX12, SGPP2, ICMT, FCER1G, ELFN2, SPANXB1, CYP2D6, HABP4, SLC15A3, PCDH10, HYAL2, ANXA8, RBP1, CCNG1, LFNG, ANTXR2, UPK3B, COL16A1, CDK14, MAGEB2, CLTRN, KCNIP3, SGCG, MIF4GD, DLK2, OPN4, H4C15, SULF2, HDDC3, TMEM132A

Column: ADVS-12-2416484-s001.pdf-162-ENSG00000256464; ADVS-12-2416484-s001.pdf-162-YWHABP2
Genes (31): GCH1, SHC2, LMTK3, LAMA4, GLIPR1, SCO2, ZNF835, PHF21B, ELAPOR1, RAD51, SLC25A21, SNAI2, G0S2, TTLL7, RDH12, MAP2, ATP13A2, SCEL, CACNA1A, EAF2, SUGCT, PDE1B, PITX3, OR52E6, DIRAS2, SERF1B, SIK1, VIPR1, TPRA1, SERPINB7, TMEM229B

Column: ADVS-12-2416484-s001.pdf-163-ENSG00000259562; ADVS-12-2416484-s001.pdf-163-AC090607_2
Genes (39): SYT11, DYNC1I1, ERAP1, APBB2, ZNF695, MROH6, GDF11, CACNA2D2, DKKL1, PSG1, SPMIP1, UCHL1, LIAT1, FCHO2, KIF5C, PNMA6A, RPRML, ERVW-1, GLP2R, GBP4, STAB1, KCNK7, PPP1R3C, ZNF468, KCNH2, KALRN, NPTX2, HSDL2, SMPDL3B, PCDHGB7, PBX1, CDHR3, CXCR6, EEF1AKMT2, IHO1, ZMPSTE24, KIF3C, MPV17L, LRP12

Column: ADVS-12-2416484-s001.pdf-164-ENSG00000198435; ADVS-12-2416484-s001.pdf-164-NRARP
Genes (32): NEXMIF, TMEM231, SRL, MCMDC2, GLIPR1L1, KCNE5, CELSR3, HOXD1, PLCB4, PLA2G4C, KCNJ8, HCAR1, GCSAM, KIAA0040, KCND2, ZDHHC23, IL15RA, STAT5A, ZNF423, AP3B2, AFAP1L2, GPD1, GAS1, MATN2, TRIM9, PKD1L2, THRB, CSF2, PPP1R42, ASB2, POPDC1, ZNF138

Column: ADVS-12-2416484-s001.pdf-170-ENSG00000225067; ADVS-12-2416484-s001.pdf-170-RPL23AP2
Genes (31): SCUBE2, CTNND2, HSF2BP, MRGPRF, GOLT1A, PLB1, DACT3, MARVELD3, SDK2, ATOH8, IZUMO4, RSAD2, DLL3, ACTBL2, CD160, CGREF1, SPOCD1, SLC4A5, FCGRT, GOLGA6L4, IL31RA, SLC8A2, CAPN9, SH3TC1, SNCB, AXDND1, PNPLA1, HECW1, KCNQ2, FAM131B, CDHR1
